Gene lists read by software from the paper's tables and supplementary files (Rummagene). Names were converted to human gene symbols, whatever the organism studied; row order is not kept.

Genes (6): MSH6, MLH1, CD8A, PMS2, MSH2, CD68
Column: CAM4-14-e70555-s005.docx-0-Antigen

Paper: PMC11714176
